Paper: PMC8167930 (part 1 of 4)
Source: Rummagene, which extracts columns of genes from supplementary tables. Genes are given as human symbols even where the study used another organism, and not in the table's order.

Column: mmc2.xlsx-WGCNA_gene_modules-black
Caption: Supplementary Table 6
Genes (266): ADAMTS3 ADGRL3 AKR1B1 ANK2 ANO5 ANTXR1 ANXA5 AOX1 ARHGEF25 ARL13B ARMCX1 ARMCX2 ARMCX3 ARMCX6 ARMH4 ARRDC3 ATG2B ATP8B2 BAG2 BASP1 BEND6 BEX2 BEX3 BICC1 BLMH CA8 CACHD1 CACNA2D1 CAND2 CCDC169 CCDC180 CCDC181 CEP85L CHST10 CIMAP3 CLDN11 CLDND1 CLGN CNTLN COCH COL4A5 COL4A6 COPA CPE CPLANE1 CSRP2 CTSF CYP39A1 DDHD1 DDIT4L DENND5A DIO2 DNAAF11 DNAH14 DOCK11 DOP1A DPY19L2 DSE DTX3 EDARADD EFEMP1 EHD3 ELOVL5 ENAH ERBB4 ERO1B FAM171A1 FAM184A FAM89A FAR2 FBLN5 FBXO17 FBXO41 FERMT2 FGF12 FGFR1 FNBP1 FOXN3 FUZ GAB3 GATA2 GBE1 GFPT2 GGH GLRB GLT8D1 GNAI1 GNPDA2 GPR137B GPR161 GPR63 GPR85 GPRASP2 GPRASP3 GSC GSDME GSTM2 GXYLT2 HDGFL3 HDX HLX HTR7 HYCC1 IL1RAPL1 INTU IRAK1BP1 IRX3 ITPRIPL1 JMY KANSL3 KCNG1 KCNJ2 KIAA1586 KIFAP3 KIRREL1 KLF15 KLHL13 KLHL22 L3MBTL3 LAMA4 LARP6 LDLRAD3 LHFPL6 LOX LOXL2 LRP12 LRP1B LRRC8C MACROH2A2 MAGED1 MAN1A1 MAP1B MAPK12 MCAM MCOLN3 MDFIC MFAP2 MOCS1 MPDZ MPV17L MSRB3 MYEF2 NAV3 NBEA NDST3 NGFR NID1 NLGN1 NOVA1 NRROS NSUN3 NT5C3B OSBPL6 P2RY1 PAPPA PARD6G PCDH20 PCDH9 PCLO PDE4B PDLIM3 PEG10 PGBD1 PHGDH PIAS2 PID1 PITX2 PLOD2 PRDM5 PRKAA2 PRKAR2B PRKD1 PRKD3 PRNP PRTG PSAT1 PYGO1 QKI RAPGEF4 RASSF8 RBMS3 RCAN2 RIMKLB RNF145 RNF217 RRAGD RTL5 RTL8B RUFY3 S1PR3 SACS SALL2 SCARF2 SCUBE3 SEMA4C SGCB SGCE SGK1 SLC16A10 SLC22A17 SLC38A1 SLC7A2 SMAD1 SMAD9 SMARCA1 SMO SPATA7 SPEF2 SPRY2 SRPX SYDE1 SYT11 TBCEL TCEAL3 TCEAL4 TCEAL8 TECPR2 TLR2 TMEM131L TMEM150C TMSB15A TMX4 TNC TPBG TRAM1L1 TRPC1 TSPAN6 TSPYL4 TTC28 TTC7B TTC8 TTLL7 TTPA TUB TUT4 TXNDC5 UBE2E2 UBTD2 ULK2 USP13 USP51 WDR17 WDR48 WHRN WIPF1 WTIP ZBTB10 ZFP69 ZFP69B ZKSCAN8 ZMAT1 ZNF134 ZNF287 ZNF350 ZNF391 ZNF420 ZNF461 ZNF469 ZNF583 ZNF614 ZNF615 ZNF639 ZNF711 ZNF738 ZNF839 ZSCAN12

Column: mmc2.xlsx-WGCNA_gene_modules-blue
Caption: Supplementary Table 6
Genes (725): ABCE1 ABCF2 ABHD10 ABL2 ACAD9 ACTL6A ACTR3 ADISSP ADK ADSL AFG2A AGK AGPS AIMP2 ALYREF AMD1 AMMECR1 ANAPC1 ANLN ANP32E API5 ARHGAP11A ARHGAP11B ARHGAP19 ARIH2 ASF1B ASNSD1 ASPM ATAD2 ATAD5 ATG3 ATP2B1 ATP6V1F ATRIP AUNIP AURKA AURKB BARD1 BAZ1B BEND3 BIRC5 BLM BORA BRCA1 BRCA2 BRIP1 BRIX1 BUB1 BUB1B BUB3 BZW1 C18orf54 C2orf69 C4orf46 C5orf34 CACYBP CALD1 CALU CAVIN4 CBX1 CBX3 CCDC138 CCDC15 CCDC150 CCDC77 CCM2 CCNA2 CCNB1 CCNB2 CCNE2 CCNF CCT2 CCT5 CCT6A CDC123 CDC20 CDC25A CDC25C CDC45 CDC5L CDC6 CDC7 CDCA2 CDCA3 CDCA4 CDCA5 CDCA7 CDCA8 CDK1 CDK2 CDK4 CDKN3 CDT1 CENPA CENPE CENPF CENPH CENPI CENPK CENPL CENPM CENPN CENPO CENPP CENPQ CENPU CENPW CEP128 CEP135 CEP152 CEP41 CEP55 CFL2 CHAC2 CHAF1B CHCHD3 CHCHD4 CHEK1 CHML CIP2A CIT CKAP2 CKAP2L CKS2 CLN6 CLSPN CMC2 CMSS1 CNOT9 COMMD4 COPG2 COQ3 CORO1C COX16 COX20 CPAP CSE1L CTNNAL1 CUL1 CWC25 CYCS CYREN DBF4 DBF4B DBR1 DCTPP1 DDIAS DDX18 DDX39B DDX56 DEK DEPDC1 DEPDC1B DHFR DHX30 DIAPH3 DLGAP5 DNA2 DNAJB6 DNAJC2 DNAJC7 DNAJC9 DONSON DSCC1 DSN1 DTL DTYMK E2F1 E2F2 E2F3 E2F8 ECI2 ECT2 EEF1E1 EEF2KMT EFTUD2 EIF2S1 EIF3B EIF4E EIF4G1 EIF4H ELP4 ELP6 EME1 ERCC6L ERH ESCO2 ESPL1 ESYT1 EXO1 EXO5 EXOC2 EXOC5 EXOSC7 EXOSC9 EZH2 FAAP24 FABP5 FAM111B FANCA FANCB FANCD2 FANCE FANCI FANCM FARS2 FARSB FASTKD2 FASTKD4 FBXO45 FBXO5 FCF1 FEN1 FERRY3 FIGNL1 FIRRM FKBP3 FKBP4 FOXM1 G2E3 GAS2L3 GDI2 GFM1 GGCT GINS1 GINS2 GINS3 GINS4 GLO1 GMFB GMNN GMPS GNL3 GNPNAT1 GPSM2 GTF2A2 GTF2H1 GTPBP4 GTSE1 H1-2 H1-4 H1-5 H2AC11 H2AC12 H2AC13 H2AC14 H2AC15 H2AC16 H2AC17 H2AC18 H2AC19 H2AC20 H2AC21 H2AC4 H2AC6 H2AX H2AZ1 H2AZ2 H2BC11 H2BC12 H2BC12L H2BC13 H2BC14 H2BC15 H2BC17 H2BC18 H2BC21 H2BC5 H3C1 H3C10 H3C11 H3C12 H3C14 H3C15 H3C2 H4C1 H4C11 H4C13 H4C14 H4C15 H4C2 H4C3 H4C8 HACD2 HASPIN HAT1 HAUS2 HAUS6 HAUS7 HAUS8 HDGF HELLS HJURP HMGB2 HMGB3 HMGN2 HMMR HNRNPC HNRNPK HNRNPL HPF1 HROB HSPA14 HSPA8 HSPD1 HUS1 HYLS1 IFRD2 IFT56 IMMP1L IMP4 IMPDH2 INCENP IPO4 IPO7 IQGAP3 KAT2A KAT7 KBTBD2 KBTBD8 KIAA0586 KIAA1143 KIF11 KIF14 KIF15 KIF18A KIF18B KIF20A KIF20B KIF22 KIF23 KIF24 KIF2C KIF4A KIFC1 KIN KLHDC10 KLHL11 KLHL18 KNL1 KNSTRN KNTC1 KPNA2 KPNB1 L2HGDH LARS2 LETM1 LIG1 LIN9 LMNB1 LRPPRC LRR1 LRRC59 LSM12 LSM3 LSM5 LUC7L2 LYRM4 MAD2L1 MAGOHB MALSU1 MAP3K20 MARS2 MASTL MCM10 MCM2 MCM3 MCM4 MCM5 MCM6 MCM8 MCMBP MCUR1 MDC1 MDH2 MED1 MELK METAP1 METTL2B METTL5 MIMS1 MIS18A MIS18BP1 MKI67 MLH1 MND1 MRM2 MRPL1 MRPL11 MRPL27 MRPL28 MRPL3 MRPL47 MRPS17 MRPS24 MRPS25 MRPS33 MRPS9 MRS2 MSH6 MTBP MTFR2 MTHFD1 MTPN MYBL1 MYBL2 MYO19 NAA15 NAA50 NABP2 NAP1L4 NCAPD2 NCAPD3 NCAPG NCAPG2 NCAPH NCAPH2 NDC80 NDUFB2 NEDD1 NEIL3 NEK2 NEMP1 NIFK NME1 NME6 NMRAL1 NOL7 NOM1 NOP56 NOP58 NRF1 NRM NSD2 NSUN2 NSUN5 NTAN1 NUDT1 NUDT5 NUF2 NUP107 NUP153 NUP155 NUP205 NUP35 NUP98 NUSAP1 NUTF2 ODC1 OIP5 OLA1 OPA1 ORC1 ORC5 ORC6 OSBPL8 OTUD6B PA2G4 PAICS PAK1IP1 PAQR4 PARP2 PARPBP PAXIP1 PBK PCLAF PCNA PDCD2L PDSS1 PFDN6 PHB1 PHF19 PHLDB2 PIGW PIMREG PITRM1 PKMYT1 PLK1 PLK4 PNPT1 POC1A POLA1 POLA2 POLD1 POLD2 POLD3 POLE2 POLQ POLR1B POLR1F POLR1G POLR2D POLR2J POLR3F POLR3K PPAT PPIA PPID PPIF PPIH PPIL1 PRC1 PRELID1 PRIM1 PRIM2 PRIMPOL PRKAG2 PRMT3 PRPF18 PRPF40A PRR11 PRTFDC1 PSMA2 PSMA3 PSMA4 PSMB3 PSMC2 PSMC3IP PSMC6 PSMD1 PSMD11 PSMD14 PSMD2 PSMD6 PSRC1 PTGES3 PTTG1 PUM3 RAB23 RACGAP1 RAD1 RAD18 RAD51 RAD51AP1 RAD54B RAD54L RANBP1 RANBP6 RANBP9 RBL1 RBM12 RBM14 RBM17 RBM28 RDM1 RECQL4 RFC2 RFC3 RFC4 RFT1 RFWD3 RHEB RIF1 RIOK1 RLIG1 RNASEH2A RNASEH2C RPA3 RPE RPP30 RPP40 RPS26 RPUSD1 RRM1 RRM2 RRP9 RTRAF RUMY1 RUMY2 RUMY4 RUVBL1 SAAL1 SACK1D SASS6 SCFD1 SCLT1 SEC22C SEH1L SENP1 SF3B1 SFXN1 SGO1 SGO2 SHCBP1 SKA1 SKA2 SKA3 SKP2 SLBP SLC19A1 SLC25A15 SLC35B4 SLIRP SMARCC1 SMC2 SMC4 SMIM13 SMPD4 SMYD2 SNF8 SNRNP25 SNRNP48 SNRPA SNRPD1 SNRPE SOCS4 SPAG5 SPC24 SPC25 SPDL1 SPOP SRPK1 SRRT SRSF1 SRSF2 SSBP1 SSR1 STAM STMN1 STRIP2 STRN3 STX2 STYX SUPT16H SURF2 SUV39H1 SUV39H2 SUZ12 TACC3 TARDBP TASOR2 TCF19 TEDC2 TELO2 TEX30 THOC1 THOC7 TICRR TIMELESS TIMM17A TIMM9 TIPIN TK1 TMEFF1 TMEM14A TMEM14B TMEM209 TMPO TMX1 TNPO3 TOMM6 TOP2A TOPBP1 TPM3 TPX2 TRA2B TRAIP TRAP1 TRDMT1 TRIM59 TRIP13 TRMT10C TRMT5 TRMT6 TRNT1 TROAP TSN TTI1 TTK TUBA1B TUBA1C TUBB TUBB4B TUBG1 TUFM TYMS TYW1 UBA2 UBE2C UBE2E1 UBE2T UBE3C UBR7 UCHL5 UHRF2 UMPS UNG UPF2 UPP1 UQCC2 UQCRC1 URI1 USP1 UTP6 VBP1 VRK1 WDHD1 WDR4 WDR62 WDR76 WDR77 WDR82 XPO1 XRCC2 XRCC5 XRCC6 ZBTB2 ZC3H15 ZC3HC1 ZGRF1 ZNF273 ZNF35 ZNF367 ZNF441 ZNF442 ZNF445 ZNF451 ZNF530 ZNF724 ZNF746 ZNF786 ZW10 ZWILCH ZWINT ZYX

Column: mmc2.xlsx-WGCNA_gene_modules-brown
Caption: Supplementary Table 6
Genes (282): ABCC3 ABCG1 ACOX3 ACVRL1 ADAMTS7 ADGRB2 AGAP4 AGAP9 AHR AK8 AKAP7 AKR1C1 AKR1C2 AKR1C3 ALDH3A2 ANKRD31 APBA1 APOM APPL2 ARHGAP31 ARHGAP6 ARSA ATXN1 AXIN2 BAMBI BBOF1 BCL2L2-PABPN1 BCL6 BFSP1 BIVM BMF C11orf65 C17orf67 C1QTNF3 C5orf63 C9orf43 CABIN1 CACNA2D4 CACNG6 CAMK2D CAT CATSPERE CBLB CBX4 CCDC126 CCDC170 CCDC40 CCDC7 CCDC87 CCN2 CCNB3 CD14 CDH2 CDH23 CES3 CFAP43 CFAP45 CFAP69 CFAP91 CGREF1 CHRFAM7A CHST7 CILK1 CLYBL CMTM1 COL27A1 COPZ2 CORO2B CP CREB3L1 CRPPA CSGALNACT1 CSGALNACT2 CTTNBP2 CYP2D6 DCP1B DDI2 DENND6B DHFR DNAAF4 DNAAF8 DNAH7 DNAI4 DNAI7 DNAJC15 DNAJC28 DORIP1 DQX1 DRC1 DRC2 DRC3 EFCAB6 EFHB EFHC2 ENKD1 EPHX1 ERVW-1 EYS F8 FAM229B FAM78A FAM81B FBXO46 FMNL1 FNDC3B FOXJ1 FOXO3B FOXO6 FZD8 GARIN5A GET1 GLUD2 GNB2 GOLGA7 GOLGA8H GOLGA8N GPC3 GPC4 GPRIN3 GYG2 H1-10 HAAO HSD11B2 IFT38 IGFBP4 IL13RA1 ILDR2 INAFM1 IRF2BP2 ITGA10 JAG1 KAT2B KCNJ12 KDM4D KDM8 KIAA1217 KLHDC1 KYNU LAMB2 LEAP2 LONRF1 LRGUK LRIG1 LRP5 LRRC17 MAGED2 MAGI2 MAK MAP10 MAPK8 MAPK8IP1 MAPK8IP2 MASP1 MCMDC2 MDH1B MED12L MEIS3 METTL25 MFAP3L MIB1 MID2 MINAR1 MINPP1 MORC2 MOXD1 MTCP1 MTM1 MXRA7 MYO15A MYO16 MYOM1 MYRIP NAIP NBPF3 NCBP3 NCKAP5L NEK11 NFE2L2 NKD2 NMNAT3 NPAS1 NPHP1 OSCP1 OVCA2 PALM2AKAP2 PARP3 PI4KA PIPOX PITPNA PKIG PLA2G15 PLD1 PLPP1 POC1B-GALNT4 PODXL2 POLN POU5F1B PPARGC1A PPIL2 PPM1M PROX1 PRRT3 PTGES3L PTPRM RAD9B RAG1 RALGAPA1 RASA3 RBKS RBP4 RIBC1 RILP RIMBP3 RIOX1 RIPOR2 RPN2 RTN2 RUMY3 SAMD15 SAMD5 SAMTOR SERHL2 SERPINI1 SETBP1 SETDB2 SIMC1 SIPA1L2 SLC11A1 SLC16A13 SLC16A4 SLC19A3 SLC22A23 SLC4A5 SNX2 SOS2 SOX6 SPAG17 SPATA25 SPATA6 SPEF1 SREBF1 STKLD1 STX8 TAS2R31 TBC1D16 TBC1D19 TBC1D8 TBX19 TCEAL9 TET1 TEX22 TEX9 TIAM2 TIGD3 TIMP1 TMEM135 TMEM143 TMEM232 TMEM91 TOR1AIP2 TOX TPRG1 TPST1 TSEN34 TSPAN7 TTC33 TTLL1 TYW2 UBE2D1 WDR47 WIPF3 ZDHHC4 ZMIZ1 ZMYND10 ZNF18 ZNF223 ZNF226 ZNF296 ZNF358 ZNF396 ZNF596 ZNF691

Column: mmc2.xlsx-WGCNA_gene_modules-cyan
Caption: Supplementary Table 6
Genes (169): ABRACL AGFG1 AHI1 AKIRIN2 ANAPC4 ARID2 ARL5A ASF1A ATF1 ATG5 ATP11B B3GNT5 BBX BCLAF1 BNIP2 BRWD1 C6orf120 CABYR CAND1 CASP8AP2 CCDC28A CCNC CCNT1 CCT4 CD164 CDC40 CEP43 CEP57L1 CHEK2 CKAP5 CNTN1 CRNKL1 CUL4B CYB5R4 DCPH1 DYRK1A EDIL3 EIF2A EPM2A FAM120B FBXL4 FBXO30 GABPA GAL GBX2 GINM1 GLS GTF3C3 GUF1 HACE1 HAUS3 HBS1L HEBP2 HECA HINT3 HLCS HLTF HMGN3 HSF2 HTRA3 IBTK IFRD1 KATNA1 KCTD20 KDM1B KPNA4 KPNA5 LARP4 LATS1 LTV1 LYRM2 MAP3K4 MAP3K7 MCM9 ME1 MED23 MMS22L MORC3 MRPL18 MTRF1L NANP NCKAP1 NFXL1 NIPSNAP2 NMD3 NUP43 NUS1 OLFML2A ORC3 PARVB PCMT1 PDCD2 PDS5A PDSS2 PEX3 PGM3 PHF20 PHIP PIK3CA PJA2 POT1 PPIL4 PRKRA PSMB1 PURB QRSL1 RAB28 RAB32 RANBP2 RARS2 RASA2 RB1CC1 RBMS1 REPS1 RFC1 RFLNB RHOBTB3 RMND1 RNF146 RNGTT RPF2 RTN4IP1 RWDD1 S1PR1 SCAF11 SCAF8 SEC63 SENP6 SERAC1 SERINC1 SF3B5 SFT2D1 SHPRH SLC18B1 SLC25A36 SLC4A7 SNX14 SNX3 SNX9 SP3 SRP72 SSR3 STX7 STXBP5 SYNCRIP TAB2 TBP TBPL1 TCP1 TFB1M TMEM181 TRIP12 TRMT11 TTC3 TUBE1 U2SURP UBE2J1 UFL1 USP45 VTA1 WASF1 WTAP XRN1 ZBTB21 ZBTB24 ZBTB38 ZNF12 ZNF292 ZUP1

Column: mmc2.xlsx-WGCNA_gene_modules-darkgreen
Caption: Supplementary Table 6
Genes (96): ABHD17A ARMC6 BOLA2 BOLA2B BORCS8 C19orf53 CACTIN CCDC124 CDC37 CHAF1A CLPP COPE DAZAP1 DDX39A DDX49 DNMT1 DOHH DUS3L EEF2 EIF3G ELOF1 FARSA GADD45GIP1 GCDH GET3 GTF2F1 GTPBP3 HDGFL2 HNRNPM ILF3 INTS9 KHSRP KLF16 KRI1 KXD1 LMNB2 LSM4 LSM7 MICOS13 MLLT1 MPV17L2 MRPL4 MRPL54 NACC1 NCLN NDUFA11 NDUFA13 NDUFA7 NDUFB7 NDUFS7 NR2C2AP PES1 PET100 PIAS4 PIN1 PINX1 POLR2E POLR2F POLR3H PPAN PRR22 PTBP1 QTRT1 RAB8A RANBP3 RBM3 REX1BD RFXANK SAFB SAFB2 SERF1B SGTA SLC39A3 SMIM7 SNRPD3 SUGP1 TCF3 THOP1 TIMM13 TIMM29 TIMM44 TMEM161A TNPO2 TOMM22 TRIR TRMT1 UBL5 UHRF1 UQCR11 USB1 WDR83 WDR83OS ZNF101 ZNF121 ZNF557 ZNF562

Column: mmc2.xlsx-WGCNA_gene_modules-darkred
Caption: Supplementary Table 6
Genes (79): ALMS1 ANKRD36 ANKRD36B ANP32B ARGLU1 CCAR1 CCDC66 CCNL1 CWC22 DCAF17 DDX46 DHX36 DHX57 DMTF1 DTD2 DYNC1LI2 EIF3J EIF5B FAM161A FSD1L FUS FXR1 GCFC2 HEATR3 HELB HNRNPA2B1 HNRNPA3 HNRNPD HNRNPH3 KCNJ14 LUC7L3 MECP2 MGA MYSM1 NAA38 NBPF20 NBPF8 NBPF9 NEDD4 NKTR NUCLEOLIN ORC2 PABIR2 PAXBP1 PCF11 PHF14 PMS1 PNISR PNN PPIG PRP4K PRPF38B PRPF39 PUS7L RAD52 RBM25 RBM39 REV1 RSRC2 SLITRK5 SLTM SNRNP200 SRSF11 SSB SUGP2 TAF15 TAF1D THADA TIA1 TSLIG3B TYW5 USP34 ZC3H8 ZDHHC17 ZHX3 ZNF326 ZNF638 ZNF814 ZNF852

Column: mmc2.xlsx-WGCNA_gene_modules-darkturquoise
Caption: Supplementary Table 6
Genes (101): ADAT2 ARMC8 ASTE1 ATR BDP1 C5orf24 CCNH CDC23 CEP120 CERS4 CHD1 CRYBG3 CWC27 DHX29 DHX9 DIMT1 DNAJC13 ERCC8 ETF1 FASTKD1 FASTKD3 G3BP1 GEMIN5 GIN1 GPAM GTF2E1 GTF2H2 GTF2H2C HDDC2 HSPA4 HSPA9 ICE1 IMMT INTS13 IPO11 LARS1 LRRC58 LYRM7 MATR3 MBNL1 MDN1 METTL8 MRPL35 MRPS22 MRPS27 MRPS30 MTERF3 MTREX MYNN NAE1 NDUFAF4 NLN NOC3L NOL11 NPM1 NSUN6 OSBPL11 PCGF6 PHAX PIK3R4 POC5 POLR3G PPIP5K2 PPP2CA PPWD1 PSMG4 PTCD2 PTCD3 RAD17 RAPGEF6 RARS1 RBM27 REV3L RIOK2 SAR1A SGTB SLF1 SMAD5 SMIM15 SMIM8 SMN1 SREK1 SRFBP1 STAG1 TAF9 TCERG1 TNPO1 TOMM70 UBE3D UTP15 VPS35 WDR12 WDR36 WDR70 WDR75 YTHDC2 ZBTB11 ZBTB35 ZCCHC9 ZFR ZMYM1

Column: mmc2.xlsx-WGCNA_gene_modules-green
Caption: Supplementary Table 6
Genes (318): ABCA5 ABHD15 ABTB1 ACACB ACADVL ACBD4 ACSF3 ADAMTS13 ADORA2A AGBL2 AIFM3 AIP AK7 AMDHD2 ANKRD24 ANO8 ANTKMT ARNT2 ARSD ARVCF ASPSCR1 ATG16L2 ATP7A ATRAID B9D1 BAIAP3 BBS4 BCAS3 BCAS4 BCDIN3D BCL7A BORCS6 BRD1 BRSK1 BTG2 C11orf71 C20orf96 C2orf81 CA11 CALCOCO1 CAMLG CANT1 CBX6 CBX8 CCDC149 CCDC159 CCDC57 CCS CCT6B CDC42EP4 CDIPT CDK3 CDK5RAP3 CEP164 CFAP119 CFH CHKB CHMP6 CIAO3 CIC CLMN CNFN COG1 CPT1B CREBRF CRTC1 CUEDC1 CYB5D2 CYP4X1 CYTH1 DECR2 DEPP1 DNAJC4 DNASE2 DNMT3A DRC12 DUSP28 ECHDC2 EDA2R EFHC1 EMILIN1 EML3 ENDOD1 ENDOV ENGASE EPOR ERN1 ETFBKMT EXOC7 EZH1 FAM168A FAM193B FAM219B FAM234A FAM8A1 FBXL20 FBXL8 FBXO2 FBXO44 FBXW4 FCSK FDXR FHIP2B FN3K FOXO4 FRAT1 FRAT2 FSCN2 GAA GABARAP GDF15 GDPD1 GFER GLB1L GLI4 GLS2 GLT8D2 GNPTG GPD1 GPLD1 GRB2 GRIPAP1 HAGH HBP1 HDAC10 HDAC5 HDAC6 HEXD HEXIM2 HSD11B1L IFI27L1 IFT140 IFT20 IGSF10 IL1R1 ING4 INPP5J INPP5K IQSEC2 IRAK2 IRF2BP1 KCTD18 KCTD2 KIF7 KLC4 KLHDC8B KLHL24 KMT5C KSR2 LBX2 LCN12 LGALS3BP LMBR1L LRRC23 LRRC56 LRTOMT LYNX1 LYRM9 MAN2A2 MAN2B1 MED11 MEGF8 MFSD11 MIF4GD MKS1 MPG MST1 MYL5 MYPOP MZF1 NAA38 NADSYN1 NAGLU NAT14 NAT9 NATD1 NCOA1 NEK8 NLGN3 NLRX1 NOP53 NR1H2 NRBP2 NRG2 NT5C NTHL1 NUCB1 OBSL1 OCEL1 ODAD1 ODAD4 OGFOD3 OPLAH ORMDL3 OXLD1 P2RX4 P4HB PAOX PAQR6 PCED1A PCMTD1 PCOLCE PCSK4 PDK4 PEX11A PEX11G PEX39 PGS1 PHLDB1 PIGS PJVK PLA2G6 PLIN1 PLXNB3 PNPLA7 PPM1N PPOX PPP1R3F PRRT1 PRX PSAP PTGR2 RAB24 RABAC1 RAI1 RASSF4 RBL2 RECQL5 RESF1 RFNG RHBDL1 RNF135 RNF215 ROM1 RPS27L RRM2B RWDD2B SARM1 SAT2 SCAND1 SCRN2 SGSM1 SGSM2 SH2B1 SIAE SIDT2 SIL1 SIRT3 SLC25A27 SLC25A29 SLC27A1 SLC35E2B SLC38A10 SNPH SPATA18 SPPL2B SPRY1 ST6GAL1 STK16 STK36 SUOX TCF25 TCP11L2 TGOLN2 THBS3 THRA TK2 TKFC TLE2 TMEM101 TMEM150A TMEM205 TMEM254 TMEM256 TMEM94 TMUB2 TP53I13 TP53INP1 TRAPPC6A TRIM46 TSNARE1 TTC31 TTC32 TTLL3 TUBGCP6 TVP23C-CDRT4 UBE2O ULK1 USP20 VPS11 WBP1 WBP2 WDR45 WDR45B WIPI1 YIPF4 YPEL2 YPEL5 ZBTB4 ZDHHC24 ZER1 ZFAND5 ZNF19 ZNF205 ZNF428 ZNF446 ZNF500 ZNF517 ZNF561 ZNF564 ZNF579 ZNF627 ZNF629 ZNF688 ZNF74 ZNF846 ZSCAN2 ZSWIM8

Column: mmc2.xlsx-WGCNA_gene_modules-greenyellow
Caption: Supplementary Table 6
Genes (196): ABHD13 ACAA1 ACBD5 ALG5 ARFIP1 ARHGEF7 ARL5B ARL8B ARPC4 ATP11A ATP6V1D AZI2 BLTP1 BLZF1 BMP2K BRK1 BRPF1 C3orf38 C4orf33 CALCRL CASP3 CASP6 CATSPERB CCSER2 CDC16 CDK8 CENPC CGGBP1 CHMP2B CISD2 CLASP2 CLOCK CMTM6 CNOT10 COG3 COG6 COMMD8 COPS4 CTDSPL CTNNB1 CUL2 CUL4A CYRIA DCK DCLRE1C DIS3 DNAJC3 DPH3 DYNC1LI1 DYNLT3 EAF1 ELF1 ELF2 EMC3 ENOPH1 ERCC5 EXOC1 EXOSC8 FBXL3 FBXL5 FNDC3A G3BP2 GPR180 GRSF1 GSKIP GTF2F2 HELQ HIGD1A HMGB1 IPO5 KIF5B KPNA3 LACC1 LAMTOR3 LARP1B LARP4B LIG4 LIMS1 LIN54 LNX2 LRCH1 MBNL2 MFSD8 MICU2 MKRN2 MOB1B MOB4 MOSPD1 MRPL57 MRPS31 MTIF3 MTMR14 MTMR6 MZT1 NAXD NDFIP2 NGLY1 NR1D2 NR2C2 NUDT15 NUFIP1 NUP54 NUP58 OBI1 OCIAD1 OPTN OTUD4 OXSR1 PAN3 PAQR3 PARP4 PBRM1 PDCD10 PDCD6IP PGM2 PHF11 PIBF1 PLA2G12A PLRG1 POLR1D POMP PRELID3B PRMT9 RAB5A RAF1 RALA RAP1GDS1 RAP2A RBM26 RCHY1 RNASEH2B RNF6 RTKN2 SACM1L SAP18 SDAD1 SEC13 SEC24B SEL1L SELENOT SEPSECS SERPINE2 SGMS2 SHLD2 SLAMF7 SLC30A9 SMARCA5 SMARCAD1 SPMIP4 STK24 STT3B SUCLA2 SUGT1 SUPT20H TADA3 TAPT1 TATDN2 TBCK TDRD3 TET2 TFDP1 TGDS THAP6 THAP9 THUMPD3 TM9SF2 TMEM106B TMEM184C TMF1 TNFSF13B TNKS2 TOP2B TPP2 TPT1 TRMT10A TUBGCP3 TWF1 TXNDC9 UBA6 UBAC2 UBE2D3 UBP1 UCHL3 UGGT2 USO1 USP38 USP46 UTP14C VPS36 WBP4 XPO4 ZDHHC20 ZDHHC3 ZMYM2 ZMYM5 ZRANB1

Column: mmc2.xlsx-WGCNA_gene_modules-grey60
Caption: Supplementary Table 6
Genes (124): ABHD17C ABHD2 AGR2 ARHGAP26 ARHGEF38 B3GALT5 B4GALT4 BCAS1 BCL2L14 BCL2L15 BCO1 C4BPB C9orf152 CAPN8 CAPN9 CARD11 CCDC68 CCNI2 CDHR5 CDKL4 CEACAM7 CLCN1 CLDN18 CRCT1 CRYZ CTSE CYP2J2 DDAH1 DMTN DOK4 EPS8 ERBB2 ERN2 ESAM FA2H FBP1 FER1L6 FMO5 FNIP2 FUT4 GATM GCNT3 GIPC2 GPR160 GPR35 GPX2 HID1 HKDC1 HNF1B HNF4G HNMT HPGD HSD17B2 ICAM2 IL17RE IL1R2 INAVA KCNE3 KLHDC7A LGR4 LMCD1 LMO7 LRRC66 LYZ MAML3 MANSC1 MGLL MIA2 MNX1 MUC13 NOSTRIN NR1I2 NYNRIN PAK1 PCSK6 PDX1 PIP5K1B PIWIL4 PKHD1 PLA2G10 PLCL2 PLEKHA6 PLS1 PRELID2 PRSS12 PRSS3 PSD4 RASSF6 RHPN2 RIPK3 RNF128 RTKN SEC16B SFTPA2 SGPP2 SLC1A1 SLC22A3 SLC44A3 SLC44A4 SLC7A7 SMAGP SMIM24 SMPDL3B SPATS2L SPTBN1 ST6GALNAC1 STARD10 SULT1C2 TFF1 TFF2 TLDC2 TMEM176A TMEM176B TMEM62 TMEM63A TMPRSS2 TRAK1 TRIM10 TRIM15 TSPAN15 UBD VILL VSIG2 VSTM5

Column: mmc2.xlsx-WGCNA_gene_modules-lightcyan
Caption: Supplementary Table 6
Genes (118): ABTB2 ADTRP AFAP1 AIG1 AMZ1 ANXA8 ANXA8L1 ARF4 ARPC2 ARSI BACE2 BCL7B BLCAP BMAL2 C6orf15 CD69 CHST11 CMKLR2 COL16A1 CORO1A COX6B2 COXFA4L3 CSF2 CXorf49 CXorf49B DCBLD2 DNAJC5 DSG3 DUSP14 ENTPD4 FAM167A FAM3C FLII FOXO3 FRMD6 FST GPR39 GREB1L HCAR2 HERPUD2 HIVEP1 HIVEP2 IDO1 IGDCC4 IL1A IL1B IL23A IL33R IL36G INHBB ITCH ITGA2 ITGBL1 JPH2 KIAA1755 KRT34 KRT81 KRT86 LAPTM5 LIPK LITAF MET MIEF2 MXRA8 NCCRP1 NEK7 NET1 NKX3-1 NRIP3 ODAPH OSTF1 PALS1 PDCD1LG2 PDGFB PLAT PLAU PLEK2 PLXNA1 PPP1R3G PTBP3 PTHLH RAC1 RHBDF2 RIOK3 RMC1 RPRD1B SAA1 SAA2 SAA2-SAA4 SAA4 SERINC3 SFN SH3KBP1 SIPA1L1 SLC30A4-AS1 SLC37A2 SLC39A8 SLMAP SMCO2 SPRR2D SRPX2 ST6GALNAC5 STK10 SYT14 TBL1XR1 THEMIS2 TMEM171 TMEM71 TNF TNFRSF10A TNFSF11 TPD52L2 TRIM16 USP12 WFDC3 YTHDF1 ZNF114 ZNF365

Column: mmc2.xlsx-WGCNA_gene_modules-lightgreen
Caption: Supplementary Table 6
Genes (115): ABCC11 ABHD8 ACAA2 ACVR2A ADM2 AFF1 AKTIP ANKRD46 APOC1 ASAH1 ASPHD2 ATP9A BDH2 BMPR2 C15orf61 C2CD5 CARMIL3 CCNG2 CCNI CCPG1 CDC42EP1 CDON CFAP300 CPD CPEB2 CREBL2 CRELD1 DCAF11 DGCR2 DGCR6L ECH1 ECI1 EDEM3 ESS2 ETFRF1 ETNK1 ETV1 FRMPD3 FYCO1 GGT7 GLB1 GOLPH3L GORASP1 GPRIN2 HECW2 IFNGR2 IL10RB INSR ITGA1 ITGAV KDM5B KLHDC2 LARGE1 LRP10 LRP6 LRRC49 LRRC75B METTL25B MMAA MMD MMP14 MOAP1 MORN3 MPST MRPS6 MTMR3 NCSTN NEIL1 NIPSNAP1 NR3C2 NRL OSTC PAPSS1 PCK2 PGF PIGH PLPP5 PRR29 PTPRCAP RAB33B RAB43 RBPMS RDH10 RINL RMDN2 RNASE4 RNF103 RNF185 RNF31 SBK1 SCYL3 SEC24D SEC31A SHF SKIL SLC49A4 SLC60A1 SLC9A8 SLITRK6 SUN2 TIRAP TLE4 TLR1 TM9SF1 TMEM217 TMEM50B TSPOAP1 TST TTC21A VGLL4 WDR44 XBP1 ZMYND12 ZNF792 ZNF827

Column: mmc2.xlsx-WGCNA_gene_modules-lightyellow
Caption: Supplementary Table 6
Genes (111): ACADS ACTR1B AGRN ALAS1 ALPG ALPP AMIGO2 ARHGEF10L ARHGEF37 ARRDC2 ASS1 ATP13A2 BLOC1S4 C15orf62 CAMK2N1 CASP9 CASTOR1 CCDC33 CCDC61 CD72 CD9 CLCN4 CLDN3 CXCR3 DBP DDR1 DEDD2 DGAT1 DGKQ EML2 ENTPD8 FAAH FHDC1 FNDC11 FUCA1 FZD7 GALE GLRX GPR132 GPRC5C HMGCL IDUA IL15RA KIF13B LIPE LY6E LYPD2 MAP3K8 MAPK3 MGAT3 MLYCD MTHFR NBL1 NECTIN2 NHERF2 NOL4L PAFAH2 PCED1B PER3 PINK1 PITPNM1 PLA2G2F PLEKHM1 PMEPA1 PPCS PPP1R37 PRAG1 PRKCZ PRXL2B PSCA PTPRU RAB26 RAB37 RETSAT RIPK4 RPH3AL RXFP4 SCP2 SEC14L2 SELENOW SERINC5 SH3TC1 SHROOM1 SLC4A11 SLPI SMIM1 STAT5A SULF2 TBC1D10A TCN2 TECPR1 TEF TGFBR2 TLCD2 TM4SF1 TMC6 TMC8 TMCO4 TMEM129 TMEM134 TMEM53 TMEM59 TNK2 TRAF4 TSTD1 UBXN10 VMA22 VSTM2L VWA1 WNT4 ZG16B

Column: mmc2.xlsx-WGCNA_gene_modules-magenta
Caption: Supplementary Table 6
Genes (204): ABCA2 ABCA3 ABHD6 ACSBG1 ADCY9 ADGRL1 ADRA2B ADRA2C AHRR AMFR AMIGO1 AMPD2 ANKRD34A ANKS1B APLP1 ARHGAP44 ARHGEF6 ARL10 ASIC1 ASIC3 ATP6AP1 BACE1 BMERB1 BOLA1 BRSK2 C1QL1 C1orf56 C5AR1 C8G CABP1 CACFD1 CACNA1G CACNA1H CADPS CASKIN1 CCDC74A CCDC74B CD99L2 CDKL5 CFAP46 CLU COL14A1 CPQ CSPG5 CTBS CXCL12 CYFIP2 CYS1 DENND5B DIPK1B DIXDC1 DNAH1 DNAH10 DNAJC12 DNASE1L1 DPY19L1 DUSP15 DZIP1 EBF4 EMID1 EMX1 EPHX2 F10 FAM110B FAM124A FAM153A FAM20C FITM2 FKBP7 FRS3 GAMT GAREM2 GAS1 GEMIN8 GGACT GHR GNAZ HABP2 HCN2 HLA-DMA HLA-DMB HPS1 HUNK IGSF9B IL17RA INTS15 IRX5 ITGA11 ITGA7 ITIH2 ITPR1 KCNH3 KCNJ11 KCTD15 KLHDC9 KNDC1 LCA5L LDHD LIN7A LMF1 LONRF2 LRFN1 LRP3 LRRC73 LRRN2 MAST3 MEX3B MMP11 MRAP2 MRAS MRC2 MRGPRF MROH8 MUC12 MYO1F NEO1 NFATC1 NOTUM NPTXR NT5M OTUD5 P3H3 PCDHB10 PCDHB12 PCDHB16 PCDHB7 PCDHGA6 PDE3A PDGFRA PHF8 PIK3R1 PLCG1 PLEKHG4 PLEKHO1 POGLUT2 PRAF2 PRDM11 PRDM16 PRODH PRR7 PSD PTGDS PTP4A3 RAB3IL1 RAB6B RASL10B RDH5 REEP2 RGS11 RND2 RSPH14 SCN4B SCN8A SCPEP1 SDC2 SDK1 SEMA6C SGSH SH3BP5L SHC2 SIX5 SLC1A4 SLC1A7 SLC26A11 SLC29A4 SLC47A1 SNED1 SOX8 SPTBN4 SRRM3 SRSF12 SSBP2 SSR4 SSTR5 ST3GAL2 ST6GALNAC3 STN1 SYNGR1 TACC2 TBKBP1 TCEANC TCF7L1 TENM4 TIGD4 TMEM121 TMEM132B TMEM151A TMEM74B TMEM9 TPPP TPPP3 UBQLN2 UCN UNC119 VPS37D ZDHHC1 ZMAT5 ZNF174 ZNF32 ZNF423 ZNF546 ZNF672 ZNF70 ZSWIM5

Column: mmc2.xlsx-WGCNA_gene_modules-midnightblue
Caption: Supplementary Table 6
Genes (133): ACTMAP ANKRD11 ASH1L ASXL2 ATF7 ATM ATN1 ATXN2L BCL3 BCL9 BCL9L BCOR BICRA BRAF BRD3 BRD4 C2CD3 CASP2 CBFA2T2 CCNK CHAMP1 CHERP CLK4 CMIP CNOT3 CNOT4 CREBBP DCUN1D4 DENND4B EHBP1 ELK4 EMSY EP300 EP400 FAM222B FBRS FBXO11 GATAD2B GLG1 GLIS2 GSE1 HCFC1 HECTD4 IRS2 ITFG1 KCTD13 KDM3A KDM6B KMT2A KMT2C MAP1LC3B MARF1 MBD5 MBD6 MBTPS1 MEF2D MKLN1 MNT MRTFB MT-ATP6 MT-ATP8 MT-CO1 MT-CO2 MT-CO3 MT-CYB MT-ND1 MT-ND2 MT-ND3 MT-ND4 MT-ND4L MT-ND5 NAF1 NCOA6 NFAT5 NFIA NFIC NIPBL NPAS2 NPIPB3 OTX1 PCBP2 PCDHGB7 PCIF1 PHC3 PHF12 PIAS1 PLAGL2 POGZ POM121 POM121C PPP1R10 PRKACA PRR12 PRRC2C PSKH1 R3HDM1 RALGAPA2 RAVER1 RBBP6 RERE RFX7 RNPC3 RPRD2 RSF1 RUSF1 SETD1A SETD1B SMG1 SMG7 SOS1 SOX9 SP2 SPEN SRCAP SRRM1 SRRM2 TLK1 TMEM131 TMEM268 TNRC18 TNRC6A TNRC6B TRAPPC9 UBN2 VPS39 WDPCP WIZ YLPM1 ZBED3 ZC3H6 ZFHX3 ZNF777 ZNF800

Column: mmc2.xlsx-WGCNA_gene_modules-pink
Caption: Supplementary Table 6
Genes (237): ABHD17B ABITRAM ABL1 ACD ALDH1B1 ANAPC2 APTX ARHGEF39 ARPC5L ASB6 BICD2 BIRC6 BOLA3 BOP1 C9orf40 C9orf78 CAD CARNMT1 CCDC86 CCT7 CDC26 CDK5RAP2 CDV3 CEP78 CHORDC1 CIZ1 CNTRL CPSF3 CSTF2 CSTF3 CTU2 DCAF10 DCTN3 DDN DDX1 DDX31 DHODH DKC1 DNAAF10 DNAAF5 DNAJA1 DOLK DPF1 DPH7 DPM2 DROSHA DUSP2 E2F4 ECPAS ELAVL1 ELP1 ENTR1 ERCC6L2 EXOSC2 EXOSC3 FAM120A FANCC FANCG FBXW2 FKBP15 FKTN FUBP3 FXN GAPVD1 GEN1 GLE1 GNL3L GOLGA1 GOT2 GPATCH11 GPATCH4 GTF3C4 GTF3C5 HNRNPU IARS1 INIP INVS IPPK ISCA1 ITGB1BP1 KARS1 KATNAL1 LAS1L MAP6D1 MAPKAP1 MCM7 MED22 MED27 MEMO1 MPHOSPH10 MPHOSPH6 MRPL19 MRPL41 MRPL50 MRPS2 MSANTD3 MTIF2 MYC NAA35 NAT10 NCBP1 NCOA5 NDUFA8 NDUFB6 NELFB NELFCD NFX1 NIP7 NOL10 NOL6 NOL8 NONO NOP2 NTMT1 NUDT21 NUP188 NUP214 NUP93 ODF2 OGFOD1 PALM2AKAP2 PBX3 PDCL PDCL3 PLD6 PMPCA PNO1 POLE3 POLR1A POLR1E POP1 PPP6C PRKDC PRPF19 PRPF4 PRPS1 PRRC2B PSMB7 PSMD5 PTAR1 PTPA PTPDC1 PUS7 QSER1 QSOX2 QTRT2 RAB14 RABEPK RABGAP1 RABL6 RAD23B RBM18 RC3H2 REXO4 RIOX2 RMI1 RNASEH1 RNF20 ROCK2 RPP25L RRS1 RSL1D1 SCAI SECISBP2 SET SETX SH2D5 SIGMAR1 SLC25A19 SLC25A51 SLC27A4 SLC71A2 SLC7A6 SMC5 SMC6 SMU1 SNAPC4 SPIN1 SPOUT1 SPTLC1 SRBD1 SSNA1 STARD7 STOML2 STRBP STX17 SURF6 SWI5 TBC1D13 TCOF1 TENT4B TEX10 TEX261 TFAP4 THUMPD2 TIMM8A TMEM138 TOMM5 TOPORS TOR1A TRIM32 TRUB2 TSC1 TSLIG3A TTC27 TTF1 TTPAL TUT7 TXN UBA5 UBAC1 UBAP2 UBE2R2 UBQLN1 UCK1 URM1 USP10 UTP14A UTP4 VKORC1L1 VPS13A WDCP WDR43 WDR5 XPO6 YWHAQ ZBTB26 ZBTB5 ZBTB6 ZCCHC7 ZMYND19 ZNF331 ZNF484 ZNF510 ZNF610 ZNF782 ZNF844

Column: mmc2.xlsx-WGCNA_gene_modules-purple
Caption: Supplementary Table 6
Genes (201): ACSL5 ACTR2 AFAP1L2 APOBEC3F APOBEC3G APOL1 APOL3 APOL6 ARHGAP23 ARHGAP5 ARHGDIB ASPHD1 B2M BATF BATF2 BCL10 BHLHE41 BIRC3 BTN3A1 BTN3A3 C19orf33 C1GALT1 CARD6 CASP1 CASP7 CBX7 CD74 CDC42EP3 CGAS CIMAP1B CLSTN1 CMPK2 CTSO CXCL10 CXCL11 DDO DDX60 DDX60L DENND2B DENND3 DGKE DHX58 DNAJA4 DTX3L EHBP1L1 EHD1 EMP1 EPS15 EPSTI1 ETV7 FBXO32 FCHSD1 FGF18 FMN1 FXYD5 GATA3 GCNT2 GIMAP2 GNE GPRC5A GSDMB GSDMD GTF2B H1-3 HELZ2 HENMT1 HERC5 HERC6 HFE HK2 HLA-A HLA-B HLA-C HLA-E HLA-F HNRNPR IDS IFI16 IFI27 IFI35 IFI44 IFI44L IFI6 IFIH1 IFIT1 IFIT2 IFIT3 IFIT5 IFITM1 IRF1 IRF9 ISG15 ITGA3 KCNK5 KLF4 KRT7 LENG9 LGALS9 LY75 LY75-CD302 MACF1 MANF ME3 MLPH MOB1A MOB3C MSH2 MST1R MX1 MX2 MYEOV NFE2L3 NLRC5 NME3 NMI OAS1 OAS2 OAS3 OASL OSBPL7 P4HTM PARP10 PARP12 PARP14 PARP9 PATL2 PDIK1L PKN2 PLAAT4 PLBD1 PLCD3 PLSCR1 PML PPP1CB PRKAA1 PSMB10 PSMB8 PSMB9 PSME1 PSME2 RAC2 RBM43 REPS2 RHBDL2 RIN2 RNASEL RRBP1 RSAD2 RTP4 SAMD9 SAMD9L SDR16C5 SERTAD4 SHFL SLC15A3 SLC16A3 SLC35A3 SLCO3A1 SLFN5 SP100 SP110 SP140L SSPN STAMBPL1 STAT2 STING1 STRN TAP1 TAP2 TAPBPL TAX1BP1 TIMP2 TLR3 TMEM106A TMEM35B TMEM51 TNFRSF14 TNFSF10 TRADD TRIM14 TRIM22 TRIOBP TRPM8 TSPAN1 TXNIP TYMP UACA UBA7 UBE2L6 UGP2 UNC13D USP18 XAF1 XDH ZBP1 ZNF302 ZNF462 ZNF747 ZNF785 ZNFX1 ZNRF2

Column: mmc2.xlsx-WGCNA_gene_modules-red
Caption: Supplementary Table 6
Genes (224): AAAS ACIN1 ALKBH2 ALKBH6 ANAPC15 ARL6IP4 ATOX1 ATP5F1E ATP5MC1 ATP5MC3 ATP5ME ATP5MG ATP5MK ATP5PD BAX BCS1L BRMS1 BTF3 CCDC12 CCDC59 CETN3 CHMP4A CIRBP COPS5 COPS9 COX5B COX6C COX7A2 COX7B COX7C COX8A COXFA4 CSKMT DDIT4 EDF1 EEF1A1 EEF1B2 EEF1D EIF2S3 EIF4B EIF5A EIF5AL1 ELOC ENY2 EXOSC5 FAU FKBP2 GAR1 H4C16 HARS1 HDAC3 HIKESHI HINT1 HNRNPA0 HNRNPA1 HNRNPAB HNRNPH1 HRAS HSPE1 ITGB1BP2 KAT5 KGD4 LAMTOR1 LENG1 LLPH LSM6 MAGOH MCTS1 MICOS10 MIX23 MRPL17 MRPL22 MRPL36 MRPL53 MRPS16 MRPS18C MRPS21 MRPS5 MRRF MT-ND6 MTA2 MTCH2 MYL6 NACA NDUFA1 NDUFA12 NDUFA2 NDUFA6 NDUFAF2 NDUFB1 NDUFB3 NDUFB4 NDUFB8 NDUFS6 NEDD8 NHP2 NOP16 NOPCHAP1 NSA2 NUDCD2 NUDT22 OST4 PABPN1 PCGF1 PCNP PFDN1 PFDN5 PHPT1 PIN4 POLR2L PPP1R14B PRDX5 PSMA6 PSMC3 PTCH2 PTMA RBIS ROMO1 RPL10 RPL10A RPL11 RPL12 RPL13A RPL14 RPL15 RPL18 RPL18A RPL21 RPL23 RPL23A RPL24 RPL26 RPL26L1 RPL27 RPL27A RPL29 RPL3 RPL30 RPL31 RPL32 RPL34 RPL35 RPL35A RPL36 RPL36A RPL36AL RPL37 RPL37A RPL38 RPL39 RPL41 RPL6 RPL7 RPL7A RPL8 RPLP0 RPLP2 RPS11 RPS12 RPS13 RPS14 RPS15 RPS15A RPS18 RPS2 RPS20 RPS21 RPS23 RPS24 RPS25 RPS27 RPS27A RPS29 RPS3 RPS4X RPS5 RPS7 RPS9 RPSA SAP30BP SEC61G SHF SNRNP35 SNRNP70 SNRPD2 SNRPF SNRPG SRA1 SRSF3 SRSF7 SSRP1 STIP1 STX4 SUMO1 THG1L TIMM10 TIMM23B TIMM8B TMA16 TMA7 TMEM107 TMEM126A TMEM218 TMEM258 TMSB10 TOMM7 TPRKB TRA2A TRMT112 TTC1 TXNDC17 UBA52 UBE2D2 UQCC5 UQCRB UQCRH UQCRQ VCF2 WDR74 XTBD1 ZMAT2 ZNG1B ZNRD2 ZSWIM9

Column: mmc2.xlsx-WGCNA_gene_modules-royalblue
Caption: Supplementary Table 6
Genes (114): ABCB7 ADAM22 AHCTF1 AIDA ANGEL2 AP3M1 ARID4B ATP11C ATRX B3GALNT2 BCCIP BMPR1A BMS1 BRWD3 BTAF1 BTRC CAMSAP2 CBX5 CCSAP CEP170 CEP350 CMTR2 CWF19L1 DCLRE1A DDX21 DESI2 DRC8 ECD EDRF1 EEF1AKMT2 EIF3A ELOVL2 EPRS1 ERCC6 FAM199X FRA10AC1 GORAB GPATCH2 GTF2A1 HDAC8 HEATR1 HECTD2 ID4 IKZF5 INTS7 IPO9 KAT6B MIA3 MSL2 NFIL3 NKRF NOLC1 NPM3 NSL1 NUCKS1 NUP133 NVL OGA OGT PDCD11 PHF6 POGK POLR3A POLR3C POU2F1 R3HCC1L RAB3GAP2 RBAK RBBP5 RBMX RCOR3 RIMS2 RLIM RO60 RPGRIP1L RRP12 RRP15 S100PBP SCML2 SIRT1 SLC26A2 SLF2 SMC3 SOAT1 SRP9 SUPV3L1 TADA1 TAF1 TAF1A TAF5 TAF9B TFAM TFB2M TIAL1 TMEM81 TPR UBAP2L UTP25 VMA21 WAPL ZBTB33 ZBTB37 ZBTB41 ZFC3H1 ZNF10 ZNF281 ZNF57 ZNF594 ZNF669 ZNF670 ZNF700 ZNF77 ZNF891 ZRANB3

Column: mmc2.xlsx-WGCNA_gene_modules-salmon
Caption: Supplementary Table 6
Genes (168): A1CF ACSM3 ACVR1 ACY3 ADH6 ADRA2A AGMAT AGMO AKAP19 AKR1C4 ALDH2 ALDOB AMBP ANG ANKS4B ANXA13 ANXA4 APOBEC1 ARSL ATP13A4 BAAT BAIAP2L2 BTNL8 C12orf75 C2CD4A C2CD4B C2orf72 CA12 CACNA1D CALML4 CAPN5 CCDC198 CCDC32 CCL15 CCR6 CDH17 CDH6 CDHR2 CDR2L CEBPA CEMIP CFAP221 CIDEC CLDN2 CLRN3 COL5A3 CRYM CYP2B6 CYP2C18 CYP2C19 CYP3A5 CYP3A7 CYSTM1 DBNDD1 DDC DEGS2 DGAT2 DIRAS2 DNAJC22 EEPD1 EFNA2 EML4 EPS8L3 ERLN F5 FAM149A FCGRT FFAR4 FGFR4 FOXA2 FOXA3 FOXD2 FXYD2 GAL3ST1 GJB1 GLTPD2 GLYCTK GPA33 GUCA2B HAVCR1 HDHD3 HEPH HGD HHLA2 HMGCS2 HNF1A HNF4A HS3ST5 IHH IQGAP2 IRF8 KALRN KIF12 LAMP5 LGALS2 LGALS4 LRRC19 LRRC31 MARCKSL1 MS4A8 MUC17 MYO1A MYO7A MYO7B MYRF NCMAP NHERF1 NHERF4 NPC1L1 NPNT NR0B2 ONECUT2 PAQR8 PDZD8 PECR PFKFB3 PHETA1 PIK3AP1 PKDCC PLA1A PLCH1 POU2AF2 POU2AF3 PPFIBP2 PPP1R14D RASL12 REG4 RERG RGS14 RHOU RSPH1 SEMA4G SERPINA4 SERPINA6 SGK2 SLC39A5 SLC3A1 SLC40A1 SLC41A2 SLCO2B1 SMCO4 SOWAHA SPINK1 TESC TINAG TLN2 TM4SF20 TM4SF4 TM4SF5 TMEM150B TMEM37 TMT1B TNFRSF11A TOX3 TREH TRNP1 TSPAN3 TSPAN8 TTLL6 UGT2A3 UGT2B7 UNC5CL USH1C USP3 VIL1 VSIG1 ZFP36L2 ZFPM1

Column: mmc2.xlsx-WGCNA_gene_modules-tan
Caption: Supplementary Table 6
Genes (187): ACAP3 ACOT7 ADAM8 ADPRS AHCYL1 AHDC1 ALDOC AP2A1 ARFGAP3 ATAD3A ATAD3B ATP1A1 ATP6V0B AURKAIP1 B3GALT6 B4GALT2 B4GALT5 B4GALT7 BCAR3 BSDC1 C1QTNF12 C1orf159 C1orf174 CAPN12 CAPN2 CAPZB CBARP CCDC106 CDC42 CDC50A CDK11B CEBPB CEP104 CFLAR CITED2 CKAP4 CLCC1 CLPTM1 CPTP CSF1 CTNNBIP1 CYB561D1 DDI2 DDOST DDX3Y DNAJC1 DNAJC11 DNAJC16 DVL1 ECE1 EEIG2 EFHD2 ELOA ENO1 ENPEP EPHA2 EPN1 ERMAP EXOSC10 FAAP20 FAM114A1 FBXO42 GLCCI1 GLDN GNB1 GNG5 GPN2 GYS1 H6PD HECTD3 HIVEP3 ICMT IFT172 INF2 INTS11 IPO13 JAK1 KCNN4 KCTD5 KDM4A KIAA0319L KIAA2013 KLHL17 KLHL21 LDLRAP1 LMTK3 LRRC41 LRRC47 LUZP1 LYPD3 LZIC MACO1 MAD2L2 MAN1A2 MAP7D1 MBOAT7 MFN2 MIB2 MIIP MNMIP1 MRPL20 MTOR MUL1 NADK NAP1L5 NAPA NEBL NECAP2 NOC2L NOL9 NPHP4 P3H1 PANK4 PARK7 PC PDLIM7 PEDS1 PEF1 PEX10 PEX14 PFKP PGD PHTF1 PIK3CD PITHD1 PLAUR PLEKHM2 PLOD1 PLSCR4 PNKP POFUT2 POMGNT1 PPP6R1 PTP4A2 PUM1 PUSL1 PXN RASD2 RER1 RHOC RHOF RNF10 RNF19B RPL22 RPS6KA1 SBF1 SCYL1 SDF4 SDHB SERP1 SH3BGRL3 SIAH2 SIPA1 SKI SLC25A33 SLC45A1 SLC66A1 SLC6A8 SPSB1 SRM SSU72 ST3GAL3 STK40 STPG1 STRIP1 STX12 SZRD1 SZT2 TAGLN2 TBC1D17 THAP3 TMEM201 TMEM222 TNIP1 TOM1 TPRG1L TRIM62 UBE2J2 UTY VAMP3 VANGL1 VASP VPS13D WASF2 WSB2 ZBTB46 ZBTB7A
